Paper: PMC10217757
Gene lists read by software from the paper's tables and supplementary files (Rummagene). Names were converted to human gene symbols, whatever the organism studied; row order is not kept.

Column: cimb-45-00254.nxml--Gene
Caption: immunity, the inflammatory response, the cytokine-mediated signaling pathway, and cell adhesion has been shown (**Table 1**)  Altered expression of genes involved in inflammation, cell adhesion, neurogenesis, the regulation of glutamatergic and GABAergic synaptic transmission, and the formation of inward-rectifier potassium channels in cortical tubersCCL2CCL3CCL4SERPINA3CX3CR1ECM2VCAM1CD44DCLK1LTFGAD1GLT1D1GABRA5KCNJ3NCAM1, NCAM2
Genes (14): CCL2, CCL3, CCL4, CD44, CX3CR1, DCLK1, ECM2, GABRA5, GAD1, GLT1D1, KCNJ3, LTF, SERPINA3, VCAM1
